Gene lists read by software from the paper's tables and supplementary files (Rummagene). Names were converted to human gene symbols, whatever the organism studied; row order is not kept.

Genes (15): AKT1, CDKN1A, EGFR, ESR1, FOS, HSP90AA1, IL6, JUN, MAPK1, MAPK14, MYC, RB1, RELA, TNF, TP53
Column: GRP2022-2021066.nxml--Gene_symbol; GRP2022-2021066.nxml--Targets
Caption: bioactive compounds of PCRR and the 15 core target genes by using AutoDock Vina (**Table 4**)  Results of 15 core target genes and related bioactive compounds of molecular dockingAKT1CDKN1AEGFRESR1FOSHSP90AA1IL-6JUNMAPK1MAPK14MYCRB1RELATNFTP53

Paper: PMC9012611
